Paper: PMC2796647
Gene lists read by software from the paper's tables and supplementary files (Rummagene). Names were converted to human gene symbols, whatever the organism studied; row order is not kept.

Column: 1479-5876-7-105.nxml--Tumor_Marker
Caption: only CA125 and CEA were shown to be significantly prognostic (p < 0.05; Table **4**)  Multivariate Cox proportional hazards on radiotherapy, ECOG performance score, serum albumin and 21 tumor markersCA125CEACPA1Adam8Erbb2SLPIMESOEGFRVEGFTNFIL-7CTGFCA19-9EpCamGalectinMIFOPNCHI3L1IGF2CA15-3IL-1
Genes (13): MIF, CHI3L1, VEGFA, SLPI, IL1B, MUC16, IL7, CCN2, CPA1, EGFR, SPP1, TNF, IGF2
